Paper: PMC6502805
Source: Rummagene, which extracts columns of genes from supplementary tables. Genes are given as human symbols even where the study used another organism, and not in the table's order.

Column: 41598_2019_43295_MOESM2_ESM.xls-LinearRegressionFDR05FC1_7-GeneSymbol
Caption: differentially expressed gene (see Supplementary Table S2 in the online supplement and Supplementary Data **S1**)  Supplementary Dataset
Genes (90): ADGRF4 AGR3 ALDH3A1 ANG ATP2C2 ATP6V1C2 ATP7B AZGP1 BBOF1 BNIP3 BPIFA1 BPIFB2 CA12 CAPN9 CCDC146 CCDC190 CCN2 CD1A CES1 CHST9 CLDN22 CLMN CSPP1 CYP1A1 CYP1B1 CYP2A6 CYSLTR2 DENND11 DNAJC10 DRC9 DSG3 EFCAB12 FAM177B GCLC GLDN GNA14 GOLGA8B HBEGF HEPACAM2 HLA-DQA2 HYCC1 IFT57 IL33R LDLRAD1 LMAN1 MAGED2 MAPK10 MAPRE3 MUC13 MUC2 NAIP NME5 NQO1 NUCB2 OLR1 OR14J1 OR4M2 OR52J3 OR5T2 PARVA PDE4B PDE8B PIERCE1 PLCB4 PSG1 RAP1GAP RNASE4 RP1 RPF2 SAA1 SCGB2A1 SERPINB2 SERPINB9 SLC35D2 SLC7A2 SMU1 SNTN SPA17 STOX1 TBC1D8 TCP11L2 TCTN2 TFF1 TIPARP TOX3 TSPAN8 UGT1A6 ZKSCAN1 ZNF474 ZNF91
